Paper: PMC7411427
Gene lists read by software from the paper's tables and supplementary files (Rummagene). Names were converted to human gene symbols, whatever the organism studied; row order is not kept.

Column: mmr-22-03-2283.nxml--mRNA_symbol
Caption: angiogenic pathway-associated lncRNAs were predicted to regulate the RNA expression in the high-glucose group (**Table IV**)  Genes whose mRNA expression was predicted to be regulated by angiogenesis pathway-associated long non-coding RNAs under high-glucose conditionsKITLGPAK1FGFR1SERPINE1EGFR
Genes (5): SERPINE1, PAK1, FGFR1, EGFR, KITLG
